Source: Rummagene, which extracts columns of genes from supplementary tables. Genes are given as human symbols even where the study used another organism, and not in the table's order.

Genes (5): C2 C3 C4A C5 C6
Column: CMMI2022-9165764.nxml--ID
Caption: different observations of PTSD in patients with secondary close contact isolation are shown in **Table 3**  Observation table of PTSD performance of patients with close contact isolationC1C2C3C4C5C6

Paper: PMC9297126
